Paper: PMC7955871
Gene lists read by software from the paper's tables and supplementary files (Rummagene). Names were converted to human gene symbols, whatever the organism studied; row order is not kept.

Column: jir-14-745.nxml--Name
Caption: to normalize the expression using the formula 2-ΔΔCt.27 The primer sequences are listed in **Table 1**  Primer Sequences Involved in This ResearchCollagen IIAggrecanMMP9MMP3NQO1HO-1GAPDH
Genes (5): NQO1, HMOX1, MMP9, GAPDH, MMP3
